Paper: PMC8078779 (part 2 of 2)
Gene lists read by software from the paper's tables and supplementary files (Rummagene). Names were converted to human gene symbols, whatever the organism studied; row order is not kept.

Column: pone.0250458.s001.xlsx-Table_S1-Unnamed_5
Caption: selected are shown in Table 1, and the list of genes is provided in **S1 Table**  List of all genes selected by features selection.(XLSX)  Click here for additional data file
Genes (429): ABCB5, ABCC2, ACAN, ACSL5, ACVR1B, ADAM15, ADAM28, ADAM7, ADAMTS8, ADRA1B, AEBP1, AHNAK2, AK3, AKAP12, ALS2CL, AMER3, ANKRD36, ANO2, ANO3, ANO4, ANPEP, APBB2, APC, APOB, ARAP1, ARHGAP24, ARID1A, ARL13B, ARVCF, ASGR1, ASIC3, ASNSD1, ASTN2, ATG12, ATN1, ATP10A, ATP12A, ATP6AP1, AXL, BCLAF3, BICD1, BPIFB6, BROX, BRPF1, BRWD3, C1RL, C3, CACNA1I, CACNA2D2, CAMTA1, CAND2, CAPN2, CAT, CAVIN1, CBLL2, CC2D1A, CCDC39, CCNA1, CCNB3, CCPG1, CD226, CDC42BPB, CDC5L, CDH1, CDH4, CDH8, CDK13, CDKN2A, CDS1, CEP128, CEP170, CFAP161, CFAP298, CHRNB3, CHRND, CHSY3, CKAP5, CLIC3, CLIP2, CLSTN2, CMKLR1, CMTM6, CMYA5, CNR1, COL11A1, COL22A1, COL4A1, COL5A2, COL6A2, COL6A3, COL7A1, CORO1B, CR1, CRISPLD1, CSMD1, CSMD3, CSPG4, CTNNA3, CUL7, CUL9, CWF19L2, CXCR2, CYP2A13, DCAF5, DCLRE1A, DEFB110, DENND3, DIAPH3, DIDO1, DISP3, DNAH10, DNAH17, DNAH7, DNAH8, DNAI2, DOCK1, DOCK2, DSCAM, DSG1, DST, DUOX2, EBF2, ECM1, EFNB3, EIF3C, EPHA5, ERBB4, ERC2, FAM117A, FAT2, FAT3, FAT4, FBXW5, FCHO1, FERD3L, FLG, FLG2, FLI1, FNBP4, FOXN4, FREM2, GABRA1, GALNT9, GDF7, GFRA1, GGCX, GH2, GMEB2, GNAS, GNAT1, GOLGA3, GOLGB1, GPR149, GPX6, GRIN2A, GRK7, GRM8, GYPC, H1-5, H3C10, HGFAC, HHATL, HNRNPDL, HR, HTR1E, IGDCC4, IGFALS, IGSF10, INSL6, ITCH, ITIH6, JMJD1C, KANK1, KANSL3, KCNG1, KCNH6, KCNJ8, KCNQ3, KCNS3, KIAA1586, KIF23, KIR2DL1, KLK8, KMT2E, KRAS, KRT13, KRT25, KSR1, KY, L1CAM, L3MBTL1, LAMA1, LAMA5, LAMC1, LGMN, LIN9, LINGO4, LRP2, LRRC43, LRRK2, LSM2, LTBP1, MADD, MAGEB1, MAGEC2, MAGI3, MANSC1, MAP3K11, MC3R, MEF2A, MGA, MNDA, MSC, MSH3, MSH4, MTHFD1, MUC17, MUC5B, MYC, MYH3, MYLK, MYO18A, MYOF, MYT1L, NCALD, NCOR2, NEK9, NELL1, NETO1, NFKB2, NPHP1, NPHP4, NRXN1, NRXN3, NTNG2, NTRK1, NTSR2, OBSCN, OR1L3, OR2M5, OR2T12, OR4K13, OR4K17, OR51B5, OR51I2, OR5D13, OR5M9, OR5V1, OR6C68, OR6C70, OR8D1, OR8G5, OR8H3, OXSR1, P2RY6, PAH, PAK3, PCDH9, PCDHA12, PCDHB15, PCDHB16, PCDHB6, PCDHGA8, PCDHGB4, PCLO, PDZRN4, PELI3, PER1, PI15, PIGW, PIH1D2, PIK3C3, PITPNA, PKD1L1, PKP4, PLCL1, PLEKHM1, PLIN1, PLOD2, PLXDC1, PNPLA2, POTEC, POTEH, PPL, PPP1R3A, PRDM4, PRDM9, PREX2, PRICKLE1, PRKAR1B, PRKCI, PROM2, PSD4, PSG11, PTPRC, PTPRN, PTPRT, PXDN, PYROXD1, RAG2, RBKS, RBM47, RBM6, RCAN2, RDH16, REV3L, RGS16, RHOBTB2, RHPN2, RIN3, RNF167, RNF207, ROBO2, RPH3A, RRBP1, RSAD1, RXFP3, SAMD9, SART3, SCN1A, SDC2, SEC16A, SEMA5B, SEMG1, SERPINB13, SGCZ, SHROOM4, SIPA1L1, SIX3, SLC12A5, SLC22A17, SLC26A1, SLC38A1, SLC6A11, SLC6A18, SLC8A1, SLC8A2, SLC9C2, SMAD3, SMAD4, SMARCC2, SMS, SMTN, SOHLH1, SOX3, SPAG17, SPAG5, SSTR1, SSX5, SUPT5H, SYDE1, TALDO1, TBC1D15, TBC1D3F, TBP, TBXA2R, TDRD6, TEAD4, TECTB, TENM3, TENM4, TEX14, TEX15, THSD7A, TLCD1, TLE6, TLN2, TMC2, TMC7, TMEM102, TMEM132B, TMEM132D, TMEM168, TMEM184B, TMEM209, TNC, TNFAIP1, TNN, TNXB, TPO, TRAF3IP3, TRIML2, TRPC1, TRPC4, TRPS1, TTBK2, TTI2, TTN, TUBG2, UGGT2, UNC5C, UPP2, VAV3, VCAM1, VCAN, VPS13C, VPS51, WDSUB1, WHRN, WNK3, WNT10B, WWC3, XKR4, XPNPEP2, XPO1, ZBTB21, ZBTB33, ZBTB43, ZFAT, ZFHX4, ZFYVE26, ZIM2, ZMAT4, ZMYND8, ZNF248, ZNF292, ZNF417, ZNF423, ZNF429, ZNF470, ZNF513, ZNF536, ZNF667, ZNF790, ZNF841, ZNF860, ZNRF4, ZXDA, ZZEF1

Column: pone.0250458.s001.xlsx-Table_S1-Unnamed_6
Caption: selected are shown in Table 1, and the list of genes is provided in **S1 Table**  List of all genes selected by features selection.(XLSX)  Click here for additional data file
Genes (767): ABCA3, ABCC2, ABL1, ABL2, ABR, ACACB, ACAD11, ACAD9, ACD, ACIN1, ACTL6B, ADAM21, ADAMTS6, ADAMTSL2, ADH4, ADH7, ADM, ADPGK, AFM, AGA, AGFG1, AGO2, AGR2, AHNAK, AJAP1, AKAP11, AKAP4, AKAP6, AKT1, AKT2, ALG13, ALK, ALPK1, ANAPC2, ANGPT4, ANK1, ANK2, ANKAR, ANKRD11, ANKRD30B, ANTXR2, AP3B1, AP3M1, APBB1, APOB, APOBR, APOL5, AQP4, AQP9, ARFGEF1, ARFGEF2, ARHGAP32, ARHGAP33, ARHGEF10L, ARHGEF4, ARHGEF6, ARID2, ARRDC3, ARSF, ARSL, ASB15, ASCC3, ASMT, ASMTL, ASXL1, ATG2B, ATL1, ATM, ATP11A, ATP1A1, ATPAF2, ATRX, B3GAT1, B3GNT3, BACH1, BAD, BAG2, BCAM, BCAP31, BCL2L15, BECN1, BEND4, BIRC6, BRAF, BRCA2, BRDT, BRINP1, BRIP1, BSPRY, BTBD16, BTK, BTN2A1, BTN3A3, C10orf53, C10orf71, C10orf90, C11orf58, C11orf68, C11orf87, C16orf86, C19orf44, C1QL2, C1orf141, C1orf210, C2CD3, C2orf15, C6orf15, C8orf58, CACNB1, CACNG8, CALR, CAND1, CASKIN2, CASZ1, CBFA2T2, CCDC180, CCDC30, CCDC42, CCDC97, CCKBR, CD34, CD3D, CD3E, CD63, CD84, CDCA2, CDH15, CDH23, CDH4, CDH8, CDK19, CDK5RAP3, CDK9, CDKN2C, CDPF1, CELF2, CELSR3, CEP68, CERKL, CERS5, CFAP251, CFH, CHD2, CHD5, CHIC1, CHSY3, CHUK, CIMAP1C, CIT, CLCA4, CLCN2, CLCN5, CLDN15, CLIP2, CLSTN1, CLXN, CNN2, CNOT10, CNPY4, CNST, CNTNAP1, COBL, COL19A1, COL20A1, COL22A1, COL4A6, COL6A2, COPB1, COPE, CORO7, CPNE1, CPT1C, CRACD, CRAT, CRP, CRTC2, CTNNB1, CTSW, CTTNBP2, CUBN, CUL2, CYC1, CYLD, CYP11A1, CYP27B1, CYP4F2, D2HGDH, DBT, DCC, DCTN1, DCX, DDX23, DDX42, DGCR2, DGKB, DHX30, DHX37, DIAPH2, DMAC2, DMC1, DMXL1, DNAH17, DNAH8, DNAJC17, DNAJC22, DNAJC5G, DNHD1, DNMT3A, DNTTIP1, DOK5, DPF1, DPF3, DPP8, DPY19L2, DPYSL5, DRC9, DROSHA, DTYMK, DUT, DYNC1H1, DYSF, E4F1, EDDM3B, EEF1D, EFNB3, EFS, EGFL8, EIF1AX, EIF2B5, EIF2S2, EIF3F, EMC4, EMILIN1, ENPEP, ENPP2, ENPP7, EPB41L3, EPHB6, ERBB3, ERBIN, ERMP1, ERO1A, ESYT3, ETV1, EXOC3L2, EXOC3L4, F2RL1, F8, FAF2, FAM110C, FAM111A, FAM234B, FAM50B, FANCI, FAT1, FBN3, FCGBP, FCHSD2, FCN2, FEZ1, FGR, FKBP7, FLII, FLNC, FN3KRP, FNDC3A, FNIP1, FOLH1, FOXK2, FOXR2, FPGT-TNNI3K, FRMPD2, FRMPD4, FRY, FSCB, GABRE, GALNT16, GAPVD1, GATA5, GATAD2A, GBE1, GCN1, GDF10, GEMIN5, GJA4, GJD3, GLOD4, GLP2R, GLYCTK, GNAL, GNAO1, GNAS, GOLGA8F, GOLM2, GPM6B, GPR132, GPR141, GPR78, GPRIN3, GPX8, GRIK1, GRIK3, GRPEL2, GSDME, GZMM, HAPSTR1, HBG1, HCCS, HCFC1, HCN1, HDC, HDLBP, HEATR1, HEATR5A, HEATR5B, HECTD1, HFM1, HIP1R, HIVEP3, HLA-DPB1, HMOX2, HNRNPDL, HNRNPR, HNRNPUL2, HRC, HRH2, HSD17B3, HSP90AA1, HSPG2, IFT52, IGDCC4, IGF2, IGFBP7, IGSF1, IGSF9B, IKZF3, IL16, IL17RC, IL1RAPL2, IL7R, IMPDH2, IMPG1, ING5, INPP5D, INSYN2A, INTS14, IQCF2, ITGA8, ITGAL, ITGAM, ITPR2, ITPR3, JAK2, JPH2, KALRN, KBTBD2, KBTBD3, KBTBD6, KCNC3, KCNG2, KCNMA1, KCTD2, KCTD3, KDM6A, KIAA0513, KIAA0825, KIAA1549L, KIF1A, KIF23, KIF27, KIRREL1, KLHL2, KMT2C, KRT79, KRTAP4-2, KSR2, LAMA4, LAMC2, LAMP5, LEPR, LETM1, LGALS3BP, LGI3, LINGO1, LIPK, LIPT1, LMF1, LONRF2, LRP10, LRRC28, LRRC4C, LRRC55, LRRN4, LRTM2, LSM1, LY9, LYPLAL1, M1AP, MAGEE2, MAGI1, MALSU1, MAMLD1, MAN2C1, MAP1A, MAP2K1, MAP2K6, MAP3K10, MAP3K3, MAST1, MATCAP1, MCTP2, MEAK7, MED1, MEF2C, MEN1, METTL2A, METTL2B, MFAP3L, MGAT5B, MICOS10, MINDY2, MKI67, MMEL1, MPI, MRPL28, MRPL38, MRPL41, MRPS31, MS4A2, MSANTD2, MSI1, MTF2, MUC16, MUC5B, MUSK, MXRA5, MYB, MYCBP2, MYH7, MYH8, MYLK, MYO6, MYO7B, MYOM1, NAALADL1, NAIF1, NALCN, NANOS3, NCAPH2, NCKAP1, NDUFA12, NDUFA6, NDUFA9, NDUFV2, NEB, NEK8, NEXMIF, NFAT5, NGFR, NIPA2, NIPBL, NKG7, NKTR, NLRP6, NOMO3, NOTCH4, NOX5, NPAP1, NPFFR2, NPNT, NRAS, NRXN3, NSD3, NTNG2, NUP133, NWD1, NYNRIN, OFD1, OGDHL, OPLAH, OR13F1, OR1L8, OR1N1, OR1N2, OR4M1, OR51G1, OSBPL7, PABIR1, PALM2AKAP2, PANX2, PARPBP, PCDHA1, PCDHA10, PCDHB1, PCDHB11, PCDHGB4, PCSK1, PCSK9, PDCD1LG2, PDE5A, PDHA1, PDHA2, PDIA5, PDK3, PDS5B, PDXDC1, PGBD2, PHEX, PHF8, PHKA1, PI4K2B, PIK3CD, PIK3R1, PIK3R6, PIMREG, PITX2, PLA1A, PLAC8, PLCE1, PLCL1, PLEC, PLXNB1, PLXNB2, PML, PNCK, PNLDC1, POFUT2, POGZ, POLR1F, POU2F3, POU4F3, PPARA, PPARGC1A, PPP2R1A, PPP3R2, PPP6R3, PPT2, PRAMEF17, PRKAR2A, PRPF38B, PRPF8, PRRG1, PRSS57, PSME2, PTEN, PTPRA, PTPRB, PTPRD, PTPRJ, PTPRN, PTPRT, PTPRZ1, PUM2, PURA, PYCARD, QPRT, RAB27A, RAB39B, RAB3GAP1, RABEP2, RABL6, RAD54L2, RALB, RASAL1, RASAL2, RASGRF2, RASGRP1, RB1, RBBP4, RBBP8NL, RBM10, RBM15, RBM15B, RC3H2, RECK, RECQL4, RFK, RFPL2, RFWD3, RGPD4, RIOK1, RNASE1, RNF139, RNF146, RNF170, RP1, RPAP3, RPL22L1, RPL36AL, RPL37A, RPS6KB2, RPUSD4, RRP12, RSRC2, RTBDN, RUNDC1, RYR2, S1PR5, SAMD15, SAMD9L, SCAND1, SEC24B, SENP2, SH2D6, SH3PXD2A, SHROOM2, SIRPG, SIRT4, SKAP2, SLAMF8, SLC12A9, SLC1A7, SLC22A3, SLC25A45, SLC27A3, SLC29A1, SLC2A14, SLC35B1, SLC35D2, SLC39A4, SLC46A1, SLC5A10, SLC60A1, SLC6A1, SLC9B2, SLCO6A1, SMG1, SMG9, SNAI2, SNRNP40, SNX22, SNX7, SOS2, SOX2, SP4, SPATA25, SPATS1, SPATS2, SPESP1, SPNS1, SPTBN1, SPTBN2, SRCAP, SRP68, SRPK2, SRPRA, SRR, SRRM1, SRRT, ST6GALNAC6, STAT2, STAT5A, STATH, STC2, STX4, STXBP5L, SYCE1, SYCP2L, SZT2, TACC2, TACR3, TAF2, TATDN3, TBC1D12, TBL3, TBXA2R, TCEAL5, TCHP, TCP11L1, TEAD1, TECR, TENM2, TERT, TET1, TF, TG, TGM4, THBS3, THSD7B, TM2D3, TMEM132A, TMEM143, TMEM225, TMEM255B, TMEM38A, TMEM67, TMPRSS5, TNFRSF1A, TNNT1, TNR, TNRC6B, TOR1A, TP53, TP73, TPPP3, TRHDE, TRIB3, TRIML1, TRIP11, TRMT1, TRMT6, TRPM4, TRPM7, TRPS1, TRPV5, TSR1, TTC21B, TTC3, TTN, TUBA3D, TUBB4A, TXNDC2, UBE2O, UBP1, UBR1, UBR4, UBXN2B, USP9X, UTP14C, UTP4, VAMP3, VCAN, VNN2, VWA2, WDFY3, WDR11, WDR75, WFDC3, WFS1, WIPF1, WT1, WWC1, XPNPEP1, XRCC3, YEATS4, YPEL3, ZBTB39, ZCWPW1, ZFP42, ZFX, ZMIZ1, ZMYM4, ZNF117, ZNF185, ZNF207, ZNF235, ZNF251, ZNF300, ZNF337, ZNF341, ZNF345, ZNF397, ZNF426, ZNF563, ZNF592, ZNF600, ZNF624, ZNF644, ZNF652, ZNF655, ZNF660, ZNF669, ZNF724, ZNF791, ZNF860, ZNG1A, ZZZ3

Column: pone.0250458.s001.xlsx-Table_S1-Unnamed_7
Caption: selected are shown in Table 1, and the list of genes is provided in **S1 Table**  List of all genes selected by features selection.(XLSX)  Click here for additional data file
Genes (357): A2M, ABLIM2, ACADSB, ACTR2, ACTRT3, ADAM19, ADAM2, ADAMTS13, ADAMTS3, ADCY8, AFAP1L2, AFF1, AHNAK2, AKAP1, AKAP12, ALDH3B1, ALG9, ALX1, ALX4, AMER3, AMPH, AMY2B, ANK1, ANK2, ANKRA2, ANKS6, AQP12B, ARFGEF2, ARFIP2, ARK2C, ARL15, ARSJ, ASB10, ATR, ATRX, B3GNT5, BCAP29, BCHE, BCL11B, BEND3, BIRC6, BLTP3B, C11orf71, C16orf89, C7orf57, CCDC125, CCDC191, CCDC62, CCL15, CD53, CDC23, CDH7, CDH8, CDK5RAP2, CDK7, CENPN, CENPQ, CEPT1, CFAP65, CHKB, CHM, CIRBP, CNN1, CNTNAP2, CNTNAP4, COA6, COL4A5, COL4A6, CRADD, CRYZL1, CSMD3, CUBN, CWC22, CYTH3, DAPP1, DBT, DCAF8L2, DEFA5, DEFB123, DHRS2, DISP1, DNAJC24, DNM2, DSC2, DUS3L, EBP, EGFR, EHF, EIF3I, EIF4G1, EIPR1, EML5, EPHA3, EPHA8, ERC1, FAM120C, FAM181A, FAM194C, FAM217A, FAM76A, FANCF, FANCM, FAT3, FBN3, FBXO43, FCGBP, FGF16, FHOD1, FKBP3, FLG, FLNA, FLNC, FLOT2, FOXA1, FOXD4L4, GABRD, GALNT18, GALNT6, GATA4, GATM, GCM1, GLB1, GP2, GPATCH8, GPN2, GPRIN3, GPX1, GSE1, GTPBP8, GZF1, H2AC20, H4C11, HAS3, HCLS1, HCN4, HCRTR2, HDAC3, HGF, HGSNAT, HMCN1, HNRNPUL2, HOPX, HTATSF1, HUWE1, IPO5, IZUMO2, JPH1, KAT7, KATNB1, KCNH1, KCNH6, KCNT2, KHDC1, KIF26B, KLHL22, KRT79, KRTAP5-9, KYAT1, LAMB1, LAMC2, LAMTOR4, LARP1, LGALS2, LGI1, LILRB5, LMX1A, LRFN3, LRP1B, LRRC40, LRRC8E, LRRIQ1, LRRTM4, LTB4R, LTBP1, LTBP2, LUZP1, LYST, MADD, MAGEA3, MAPK10, MC3R, MED12L, MEST, METTL17, MGAM, MIEF2, MIER1, MIGA2, MPHOSPH8, MRC1, MRPS27, MTTP, MUC16, MYADM, MYBL2, MYH1, MYH8, NAA16, NCOA5, NDE1, NGLY1, NID1, NIPA1, NKAPL, NKX2-1, NLRP7, NOAZFP, NPEPPS, NPTN, NR2C2AP, NRXN3, OLFM3, OR10H1, OR1J1, OR52R1, OR5B2, OR6K2, OR8B2, OTUD4, P2RX6, PARP12, PCNT, PCNX1, PEG3, PGR, PHF1, PHF20L1, PHRF1, PIGG, PLA2G10, PLCB2, PLEKHA5, PLP2, PLXND1, PNPLA3, PPIAL4A, PPP1R1B, PRLR, PRPF6, PSMB5, PSTPIP2, PTK2B, PTPRD, PTPRZ1, PYCR1, QSER1, RAB40C, RBM10, RBM6, RESF1, RFESD, RFPL2, RHBDL1, RLBP1, RNF139, RO60, RPH3AL, RRM1, RSPO1, RTP1, RYR1, RYR2, RYR3, SALL1, SCAF4, SCG5, SCN7A, SCYL2, SDHA, SEC63, SERPINB8, SERPINE2, SESN1, SLC24A5, SLC25A34, SLC6A15, SLC8A1, SLC8A3, SMARCA4, SMARCC2, SMTNL2, SNTG2, SNX9, SPATA22, SPATA25, SPATA6, SPRY4, SQSTM1, SRFBP1, ST8SIA4, STX8, SUPT5H, SYCP1, SYNE1, SYNPO, SYTL1, TANC2, TANGO6, TAOK1, TARS3, TAS2R7, TATDN2, TBC1D20, TBL1X, TBL3, TBX3, TEKT5, TM9SF4, TMEM125, TMEM215, TMEM59L, TMPRSS11A, TMPRSS11B, TMX3, TNR, TP53I11, TPR, TRIM27, TROAP, TRPA1, TTC14, TTN, UACA, UBIAD1, UBR3, UBR7, UGT2B4, UIMC1, UNC93B1, USH2A, USP53, WDR38, WDR75, XCR1, XPO1, YEATS4, YLPM1, ZBED4, ZFHX4, ZFYVE26, ZKSCAN3, ZKSCAN8, ZNF10, ZNF141, ZNF32, ZNF331, ZNF425, ZNF432, ZNF473, ZNF524, ZNF536, ZNF566, ZNF592, ZNF610, ZNF668, ZSCAN5A, ZYX
